Paper: PMC11594671
Source: Rummagene, which extracts columns of genes from supplementary tables. Genes are given as human symbols even where the study used another organism, and not in the table's order.

Column: ijms-25-12477.nxml-Table_5-Gene_Symbol
Genes (21): OVOL1 SDR16C5 CERS3 FLG IVL CDH1 FST EREG KRT10 DSG1 WNT16 FGF10 NFKBIZ KLK5 CDH13 CDKN1A FERMT1 CYP26B1 PTCH1 IRF6 ITGA3
